Paper: PMC7131892 (part 157 of 222)
Gene lists read by software from the paper's tables and supplementary files (Rummagene). Names were converted to human gene symbols, whatever the organism studied; row order is not kept.

Column: NIHMS1554664-supplement-Sup_DataSet_4.xlsx-GO_MS_AB-Unnamed_176
Genes (48): ABHD17A, ACSBG2, ALAD, ANGPT1, ANXA2, ARFIP1, ATP6V1C2, ATRAID, CABP1, CACNB3, CALM3, CCR7, CCT2, DDIT4, DNAJB2, DPCD, FOXC2, FZD9, GNAI1, HAND2, HECW2, JPH2, KAT5, LAYN, LMNA, LSM8, LTV1, MAP2K1, MMS19, MYH6, NCOA2, NDEL1, PDCD4, PIP5K1C, PNLDC1, POLR1C, PRKAB2, PRL, SBDS, SCGB1A1, SHANK2, SLC2A8, SLC9A9, SPTAN1, SSU72, THRSP, TOPORS, TRPM1

Column: NIHMS1554664-supplement-Sup_DataSet_4.xlsx-GO_MS_AB-Unnamed_177
Genes (48): ADAP2, ATF7IP, ATP13A4, AUNIP, BBS7, CCL19, CTNNB1, DEFB118, DNAJC13, DRD3, FMN2, FTCDNL1, GBP2, ICE1, INO80, ITPR1, KIF7, KNCN, KRT14, LACTB2, LDLRAP1, LRRK2, MBTPS1, MDM2, MTOR, NACC2, NDEL1, NR2C2, NTRK1, PLPP3, PPP1R1C, PRKCA, PTPN22, RAF1, RELA, RSPH1, SERPING1, SLC25A18, SLC50A1, SNRPN, SPTAN1, STAT3, STK11IP, STXBP4, SYT5, TBX20, TSGA10, UNC13C

Column: NIHMS1554664-supplement-Sup_DataSet_4.xlsx-GO_MS_AB-Unnamed_178
Genes (48): ACSL1, ADH6, AGT, AKAP9, ALPL, ANKFY1, APIP, BUB1B, CACNA1C, CBLIF, DHFR, FNTA, FZD7, GJA4, KASH5, KCNB1, KIF7, KNSTRN, LDLR, MARCHF1, MBIP, MYO1C, MYOD1, NAB1, NCOR1, NHLH2, NPAS4, NSD1, NUP35, PDPN, PHF11, PLK1, POLR2K, PPIP5K1, PRKAA1, RARA, RARG, RICTOR, RNF185, SERPINH1, SIN3A, SLC40A1, SLC8A1, SUCNR1, TRIM44, TRPV5, XRCC2, ZYG11A

Column: NIHMS1554664-supplement-Sup_DataSet_4.xlsx-GO_MS_AB-Unnamed_179
Genes (47): ADCY5, ALDOA, ANAPC13, ANK3, APLNR, BMPR2, BPNT1, BRD7, CASTOR1, CCNT1, CD300LF, CDK8, CHMP2A, CLTC, COPS4, CSF2, DHX9, ESRRA, F2RL3, FBF1, GDNF, GNAI1, HHEX, IRS1, KLHL21, LMO7, MAP3K7CL, MBP, MIS18A, MSX1, MYO1A, PCYOX1L, PINK1, PINX1, PLA2R1, POLR3A, PPIB, PRICKLE1, PROP1, SEMA7A, SLC25A10, SLC30A10, SMAD1, SNRPA1, SOX12, SPINT4, VANGL2

Column: NIHMS1554664-supplement-Sup_DataSet_4.xlsx-GO_MS_AB-Unnamed_180
Genes (46): ACP6, APOD, ARAP1, BMPR1B, C5AR1, CCT3, CCT6B, CCZ1B, CHMP1A, CLDN1, CUL4A, DAG1, DOK6, DSTYK, DYDC1, E2F8, EDNRB, FCER1G, GRM5, HNRNPU, KCNA6, M1AP, MAF, MAP1A, NAAA, NR1D2, NUP42, PCBD1, PGM2, PLK1, PMAIP1, PPP1R1C, RPP30, SAFB2, SLC16A1, SLC22A10, SMAD2, SPICE1, SPIDR, STEAP4, TCN1, TIAM1, TUBGCP6, TWF1, UGT1A9, UNC13B

Column: NIHMS1554664-supplement-Sup_DataSet_4.xlsx-GO_MS_AB-Unnamed_181
Genes (47): ADORA2A, AKAP6, ATG7, ATP1A1, ATP1A4, ATP6V0D2, BMP2K, CALM3, CCNT1, CRIM1, CSRNP3, DCLK1, DNAAF19, DUSP19, EFNA1, ERCC4, GDF6, IGFBP4, JUP, LAMB3, LSM7, LTB4R2, MAPRE2, MAPT, MAT1A, NPPA, PMF1, PML, PPM1D, PRKCB, PTAFR, PYHIN1, RAB11FIP4, RYR3, SCRN1, SLC24A3, SLC7A7, SMAD3, SRSF1, THY1, TMEM165, TOPBP1, TTBK2, TUT1, UGT1A1, VAMP1, VCP

Column: NIHMS1554664-supplement-Sup_DataSet_4.xlsx-GO_MS_AB-Unnamed_182
Genes (47): ARF6, ATF4, BRIP1, CACNA1A, CKLF, CSNK1G2, DCLK3, DEAF1, DET1, GATA2, GOLGA2, INO80, IQCF5, KASH5, KCTD14, LEF1, LSM4, MBD3L1, MBIP, MED16, MIS18BP1, MYO5B, NAB2, NODAL, NPAS4, NTRK1, PHB1, PLCD1, POC1A, PPFIA2, PRKCI, PTK2, RIT2, SGPP2, SLC26A2, SLC36A3, SRC, SURF4, TBC1D5, TESMIN, TRPT1, UBASH3B, UBE2J2, UBQLN1, UGP2, UGT1A8, WDR33

Column: NIHMS1554664-supplement-Sup_DataSet_4.xlsx-GO_MS_AB-Unnamed_183
Genes (46): AAR2, ADCK2, ALPI, ALX1, CRYAA, CSGALNACT2, DHX37, DTX3L, ECSCR, FBN2, FOSL1, GID4, IQCF6, ITIH2, KIFC2, KNSTRN, LAMTOR1, LEP, MAP9, MAU2, MCHR1, MYO5B, NHLH2, NLGN1, NPFF, NPTN, P2RX4, PLB1, POLR1C, PSMC3, RACGAP1, RACK1, RBSN, RNF17, S100A10, SESTD1, SLC30A6, SLC36A2, SLC6A1, SOD1, TDO2, TRA2B, TXN, UCHL1, WDR81, YWHAB

Column: NIHMS1554664-supplement-Sup_DataSet_4.xlsx-GO_MS_AB-Unnamed_184
Genes (47): ARRB2, ATP1A1, BCL2L11, BIN1, BMAL1, BRAF, CCNB1, CD3D, CDC16, CDT1, COL2A1, CREB3L2, CSN2, CSRP3, CTNND2, DEPTOR, DNAAF11, EXOSC10, GEM, HMGB1, HNRNPU, ITGB3, JUN, NAPSA, NCBP1, NME2, NR2F1, NTF4, OCLN, P2RY1, PCNT, QTRT2, RPL15, SIK1, SLC38A10, SLC4A5, SLC6A20, SMTNL1, SPOCK1, STIM1, STON2, SYCE2, TEKT1, THOC6, TMEM138, TMEM88, ZC3H12A

Column: NIHMS1554664-supplement-Sup_DataSet_4.xlsx-GO_MS_AB-Unnamed_185
Genes (46): AGT, AKT1, ANP32B, ATP1B2, CAST, CDC42EP5, CDK7, CLP1, CNTF, COG7, CSNK1D, CTNNB1, DHH, GLB1, GNAQ, KCTD15, KHDRBS3, KIFC2, MEIOB, MYO1C, NKX2-5, NLGN2, NOXO1, NR2C2, PAN3, PDLIM4, POLG, PPM1L, PRKCD, SGO1, SIDT2, SKA3, SLC13A3, SLC15A5, SLC9B2, SMAD2, SNX9, TAF7, TAOK1, TEX15, THY1, TOR1B, TTC21A, UGT1A7, VAMP2, VPS11

Column: NIHMS1554664-supplement-Sup_DataSet_4.xlsx-GO_MS_AB-Unnamed_186
Genes (46): ABCB9, ABRAXAS2, ANXA4, ARK2C, B3GNT2, CATSPERB, CAVIN1, CCDC88B, CDKN2AIP, CHMP2A, CHRNA10, CHRNB1, DDX4, DISP1, DUOX2, EGLN2, EIF1, EIF4A2, F2RL2, FOSL1, GATA2, HFM1, IRAK2, JPH3, KIF5C, LDB1, MAP1S, MLST8, NAIP, PLA2G2F, PPP3R1, PTPN13, RANBP3L, RANBP6, SF1, SH3GL3, SH3RF2, SHC1, SIX6, SLC41A2, SLC6A9, SNRPA1, TOR1A, TRIM58, VPS25, WDTC1

Column: NIHMS1554664-supplement-Sup_DataSet_4.xlsx-GO_MS_AB-Unnamed_187
Genes (46): ADCYAP1, ANXA6, ARL2, BIN1, CAMK1, CAMSAP1, CCNB1, CD109, CDH11, CEP295, CHMP4A, CTDSPL2, DDB1, DUSP2, FBXO15, FCRL3, GBP5, GRIN1, GRIN2B, HOOK3, IQCF3, IWS1, JUN, LATS1, LDB2, LGALS3, MED21, MYC, MYO7B, NDFIP1, NDUFC2, PFKFB3, PPM1K, RBM4, RORC, SEMA3E, SLC22A25, SLC6A18, SMARCAD1, SV2A, TERT, TNIP2, TNNI3, UBASH3B, WT1, ZFPM1

Column: NIHMS1554664-supplement-Sup_DataSet_4.xlsx-GO_MS_AB-Unnamed_188
Genes (44): ACE, AKT1, ALX1, ARNT, ATP6V1G3, CCL21, CTNNB1, EFNA1, FGFR4, FMN1, FZD5, GLMN, GRSF1, HAS2, HK1, KCNA5, KIF5C, KREMEN2, MTMR14, MYH4, NCK1, NDEL1, PDE6D, PIWIL4, POLR2L, PSAP, RAB11FIP4, RAB40B, RANBP6, RFX6, RHOC, ROCK2, SGO2, SHH, SIX3, SLC29A4, SLC6A17, TADA3, TOB1, TSEN2, TUBGCP2, TYMS, UBB, ZNF804A

Column: NIHMS1554664-supplement-Sup_DataSet_4.xlsx-GO_MS_AB-Unnamed_189
Genes (42): AHSP, ALOX15, AP1S3, APOE, BARD1, CACNA1A, CDC25A, CDH2, CEP85, CIAO2B, CLTC, CTNNBIP1, DGKI, DMAP1, ERN2, GPAA1, HCLS1, INSR, ITGAV, KCTD18, LCN1, MTCL1, MYBL1, OAZ3, P2RY12, PUM1, RPL11, SCAND1, SDCBP, SLC22A4, SLC30A2, SLC4A2, SMAD2, SPICE1, STARD3, SUN1, TRIM46, TRMT44, TTLL6, VPS4A, ZFYVE28, ZRANB2

Column: NIHMS1554664-supplement-Sup_DataSet_4.xlsx-GO_MS_AB-Unnamed_190
Genes (40): AMN, ASXL1, CABP1, CCNH, CDK5, CHMP2A, DAB2, DUSP7, DYNAP, EPO, FNTA, FOXD2, INSR, KIF5B, LLGL1, LRRC3, MAD2L1, MYH10, NKX2-5, PARP1, PHC2, PLK1, POLR2L, PRKCE, PRMT7, PSMA5, SCIMP, SLC16A14, SLC22A5, SLC40A1, SLC6A3, SORL1, SSB, TAF7, TDRD9, TNFRSF11A, UNC13B, USP16, WNT10B, ZC3H12A

Column: NIHMS1554664-supplement-Sup_DataSet_4.xlsx-GO_MS_AB-Unnamed_191
Genes (40): ADAR, ADORA1, BCL2L10, BEND3, CFAP46, CLIP1, COL6A1, DGKQ, GNG3, GOLGA2, GTF2H2C, HOOK1, KCNS2, KHDC4, LMOD2, LPCAT1, MITF, NEUROD2, NIPBL, NUP54, OTUD3, PINK1, POLR2A, PPM1M, RBKS, RGS14, RPS27A, SCNN1G, SHH, SKI, SLC2A10, SMURF1, SPART, SUPV3L1, SYK, SYTL1, TAOK3, TRPC3, TUFM, VPS4A

Column: NIHMS1554664-supplement-Sup_DataSet_4.xlsx-GO_MS_AB-Unnamed_192
Genes (42): AKT1, ATF7IP, CFAP53, CHMP1A, CRTAP, CTNNBL1, CXCL9, DSCAM, DZIP1, EIF4A2, FABP1, GAA, GCHFR, HRC, IRAK2, KATNAL2, LRP5, LRRCC1, MCOLN2, MESP2, MICALL2, MORC3, MYO1A, MYO7B, NCK1, NUP62, PEA15, PPP3CA, PRKCE, PTTG1, SLC28A3, SNCA, SRPK2, SUZ12, SYPL2, TBPL2, TH, TYSND1, UBLCP1, UBXN4, WRN, WWOX

Column: NIHMS1554664-supplement-Sup_DataSet_4.xlsx-GO_MS_AB-Unnamed_193
Genes (42): ABCA5, APOA2, ARL8B, ATRAID, B4GALNT1, BCL9L, BHMT, CA3, CAMK2N1, CDK5, CHMP4C, CLSTN1, CPTP, CTNNB1, DDX19B, EGF, EPHA2, FAM161A, HAUS8, HDAC3, HK2, KCNH1, MAP3K7, MTF1, NKX2-5, NUMB, OR56A1, PGAM1, PRICKLE1, PRKRA, RNF139, RSPH9, SLC22A24, SLC6A1, SLC6A20, SPOPL, SRRM1, STX3, TAF3, TPPP, TRPM4, VANGL2

Column: NIHMS1554664-supplement-Sup_DataSet_4.xlsx-GO_MS_AB-Unnamed_194
Genes (41): AMHR2, ANP32D, C1QTNF2, CA4, CALM3, CCL11, CCN1, CCNB1, CEP57, DIAPH1, GABARAP, GPHN, ID4, KIF3A, LRPPRC, LRRTM1, NQO1, NR2C2AP, P2RY6, PCGF5, PDP1, PIP4P2, PLA2G4B, PPP3CA, RAD21, RASGRP1, RNF175, RXRA, SEPTIN2, SKI, SLC51A, SLC9A8, SNAPIN, SORT1, SYK, TADA3, TGFA, TSGA10, WDR4, WFDC8, ZNF292

Column: NIHMS1554664-supplement-Sup_DataSet_4.xlsx-GO_MS_AB-Unnamed_195
Genes (41): ABCG1, ADIPOQ, CACNB3, CCAR2, CDK4, CDK7, CSN3, DUSP19, EIF4A1, ESRRG, FBP1, FOXE3, FZD5, GRM2, H2AC25, HAP1, HCN3, IGFBP3, KAT5, KCNB1, KIF5B, LAMTOR5, MAML2, MYCBPAP, MYOF, NDEL1, NDFIP1, NKD2, NOLC1, PCDHB1, PI4K2A, PTEN, RGS14, SLC22A12, SLC39A8, SNRPF, SUN1, TUBG1, TUFT1, TWF2, WASHC2C

Column: NIHMS1554664-supplement-Sup_DataSet_4.xlsx-GO_MS_AB-Unnamed_196
Genes (42): ADAM30, ANXA7, AQP2, ARL8B, BPGM, BRF1, BRIP1, C19orf12, CAB39, CCT2, CHP2, CORO1B, DFFA, DOC2B, ECM1, GEM, GNAQ, HDAC3, INPPL1, MAP1B, MYO1H, NPM2, NPY5R, PAQR3, PENK, PLCZ1, PLK2, POLR3K, PROK2, PRPF38B, PTEN, RITA1, SLC22A6, SNAP47, SPTBN4, STAR, TCF4, TEAD1, TNRC18, TPPP, UMOD, ZHX3

Column: NIHMS1554664-supplement-Sup_DataSet_4.xlsx-GO_MS_AB-Unnamed_197
Genes (41): ADORA1, AP4B1, BCL2, CCR5, CDA, CDC73, CDCA8, CPAMD8, CTBP2, CTSK, DNAH12, DTX3L, EEF1A1, ERLIN2, FAM161A, FGGY, IMMT, MAP6, MTA1, NEK3, NUP58, OIT3, OR5T1, PARS2, PIP4P1, PLK1, PPFIA4, PRNP, RAN, RNF145, RXRA, SERINC5, SKA3, SKIL, SLC39A5, SLC3A2, SLC5A3, SMAD3, TCEA1, TFDP1, TLR6

Column: NIHMS1554664-supplement-Sup_DataSet_4.xlsx-GO_MS_AB-Unnamed_198
Genes (40): ABRAXAS2, ANP32A, APC, ATR, CACNB3, CAMK2N2, CCR1, CDK1, CHP2, CNIH2, CSTB, DLG4, DUSP18, ERN2, FCER1G, GTF2F2, H3C13, HENMT1, MAFB, MED16, MNS1, MTCL2, NAALADL1, OSR1, PPARA, PPP1CA, PRKAA1, PRNP, PTEN, RAC1, RMND5B, SEC13, SLC2A4, SLC6A18, SYNPO, SYT2, TMBIM6, TMEM165, TONSL, WDR33

Column: NIHMS1554664-supplement-Sup_DataSet_4.xlsx-GO_MS_AB-Unnamed_199
Genes (41): ALPK3, ARHGAP32, CDK4, CENPN, CEP20, CHRM1, CLDN7, COQ2, DRAP1, E2F4, FOSL1, H2AC20, HDHD2, HFM1, KLC2, LAMB2, LCN1, METTL21C, MYO1H, NUDCD2, ODF2, PML, PRKG2, RAB5A, RBM17, RNF44, RPS7, SCUBE1, SHANK1, SLC12A8, SLC22A11, SLC7A13, SMAD3, SNRNP200, SPPL3, TEAD1, TESMIN, TM7SF2, TRRAP, UVSSA, ZC3H12A

Column: NIHMS1554664-supplement-Sup_DataSet_4.xlsx-GO_MS_AB-Unnamed_200
Genes (40): ABAT, ANXA1, CCNB1, CCNH, CDK9, CFL1, CKAP5, CRYAA, CTSV, DHX38, DUSP7, ERCC4, ESPL1, FOXO1, H2AC21, LIMD1, MITF, NDEL1, NMUR2, NT5DC2, NUP54, PKIG, PPP1R35, PPP1R3B, PRNP, RAB6A, REM2, RNF217, RUVBL1, SCNN1B, SLC25A32, SLC26A6, SLC30A2, SNCA, SPRY1, STAT3, TADA3, TCF4, TFB2M, TPCN2

Column: NIHMS1554664-supplement-Sup_DataSet_4.xlsx-GO_MS_AB-Unnamed_201
Genes (41): AHSG, BAIAP2, C1QTNF1, CD1D, CIAO2B, CRHBP, CTSL, DMRT1, DUSP7, GNA12, GTF2F2, HAND2, INPP5D, JAKMIP2, LRRN3, MBTPS1, MTCL1, MYO1D, OR56A4, PCGF3, PDE6A, PDK1, PIM1, PKIG, PRICKLE1, PRPF38A, PRPSAP1, PUS10, SELENON, SHCBP1, SLC10A5, SLC24A4, SPIRE1, STX18, SYK, TAF13, TGIF1, TOR2A, USP19, USP44, ZGLP1

Column: NIHMS1554664-supplement-Sup_DataSet_4.xlsx-GO_MS_AB-Unnamed_202
Genes (41): AHCYL1, AP3S1, CD1B, CDK5R1, CIAO2A, CPLX2, EBF2, GPR12, GRIN2A, HDAC3, HMGB1, ITIH3, LEP, MAD2L1, MFF, MORF4L1, MYO1D, NAA16, NEK3, NIPA2, NMD3, NPY5R, NUP58, PTH, PTPN9, RIPK1, ROCK2, SFRP2, SHKBP1, SLC16A9, SLC30A7, SLCO1B3-SLCO1B7, SNCG, SNX14, SOX12, SPAG8, SRPK2, TEAD4, TLK2, TP53, TYW5

Column: NIHMS1554664-supplement-Sup_DataSet_4.xlsx-GO_MS_AB-Unnamed_203
Genes (40): ATP6V0D1, BCDIN3D, CAMK2N1, CASP3, CD3G, CEBPD, CETN1, CKAP2, DHX57, DMAP1, DNHD1, EFNA5, EGFR, EIF4A3, ERLIN2, ESRRG, FOLR2, GGPS1, GK5, GNRH1, IQCB1, KNL1, LGALS9, MAP2K5, MAP3K7, MIEF2, MTMR6, NANP, NAV1, PLK1, PML, S100A9, SCO1, SNUPN, SPTBN2, SWSAP1, SYNCRIP, TFDP1, TLR3, UMOD

Column: NIHMS1554664-supplement-Sup_DataSet_4.xlsx-GO_MS_AB-Unnamed_204
Genes (40): ACMSD, AKT1, ALB, BBS12, BCL2L10, CD63, CDT1, CEBPA, CERS5, CPN2, CRTC2, FBXO45, GAL3ST3, HELQ, HOOK1, IGFBP3, ITPKA, JUN, LIN28B, LRRTM1, MAP2K1, NCOA6, NOL3, NTRK2, PAN2, PFKFB3, PRDX3, PTCH1, PTK2, RCC2, SETDB2, SIN3A, SLC41A1, SLC6A5, SNCG, SYK, TAF7, TCF4, UBC, VPS11

Column: NIHMS1554664-supplement-Sup_DataSet_4.xlsx-GO_MS_AB-Unnamed_205
Genes (40): ABTB3, APC, AVPR1A, BMP6, BNIP2, BRDT, BRIP1, CACNA1B, CCDC66, CDK15, CIITA, COPG1, CSGALNACT1, DPM3, DUSP19, GEMIN7, GNG2, GRB2, HNRNPA1, HOXB7, LDB1, LINGO2, LTV1, MAML3, MFSD12, MIS12, MZT2A, NACC1, NCOR2, P2RY1, PCSK9, PDPK1, PPM1D, PTPN2, RET, RPP14, SPRED1, TOR1AIP2, TRPC4, ZC3H12A

Column: NIHMS1554664-supplement-Sup_DataSet_4.xlsx-GO_MS_AB-Unnamed_206
Genes (38): AFG3L2, AP2M1, B3GNT4, CALR, CD164, CDC42EP4, CDK1, CMTM3, CTNNB1, ESPL1, FES, FRS2, GTF2E2, HDAC2, IL13, KCNF1, LRTM2, MAFB, MNS1, MUC17, MYC, NPAS4, OR13F1, PRKG2, PTEN, RANBP2, RERE, RGS10, RNASEL, RNF144A, RSPO2, SERTAD2, SLC38A8, STARD4, TNKS, TPT1, TRAK1, ZC3H12A

Column: NIHMS1554664-supplement-Sup_DataSet_4.xlsx-GO_MS_AB-Unnamed_207
Genes (39): AKR1C3, BAG5, BMPR1B, CEP19, CER1, CFAP91, CITED4, CLK2, CYCS, DCLK2, DHX9, E2F4, FBXO4, FES, GATA6, ILK, KIF13A, KL, LIN7C, MAJIN, MAP7, PHF2, PID1, PRIMPOL, RAB11FIP5, RAD23A, SEZ6L2, SH3TC2, SKA2, SLC23A1, SLC27A4, SLC39A6, SMARCAD1, SUN3, SYCP3, TAF13, TPCN2, UCN, ZNF593

Column: NIHMS1554664-supplement-Sup_DataSet_4.xlsx-GO_MS_AB-Unnamed_208
Genes (38): ADH7, ALX1, ANP32E, ARK2N, ARRB2, B3GNT8, CAV3, CDKL2, CEP57L1, CHRNA7, CKAP5, CLDN1, COX11, DNAH2, DTX3L, DYNC1LI2, FASTKD4, FEN1, FLCN, H4C16, KISS1, LAPTM5, MXD3, NLGN1, NOTCH1, NPC1, NUMA1, PDE6B, PHB1, PPP1CA, PRKRA, PROCA1, SIX2, SLC30A8, SYT8, TARBP2, TENT2, TMBIM1

Column: NIHMS1554664-supplement-Sup_DataSet_4.xlsx-GO_MS_AB-Unnamed_209
Genes (38): ACVRL1, AP3M1, ATP13A3, AZIN1, BAIAP2, CAMK2N2, CDH2, CEP350, CHEK2, CHTF8, CTNNB1, DAB2, DHH, DRD2, EPM2AIP1, HDAC2, ITGAM, KDF1, MX2, MYO1C, NAXE, NCSTN, NKX2-5, NOCT, NPM1, NUSAP1, PYGO1, SLC43A2, SMPD1, SNRPG, SRSF1, SSH3, STAC2, SUN1, TEAD4, TERT, TGFBRAP1, TMC6

Column: NIHMS1554664-supplement-Sup_DataSet_4.xlsx-GO_MS_AB-Unnamed_210
Genes (39): ANAPC1, ANXA5, B3GNT3, BLM, BRCA2, CACNA1A, CDK1, EXT2, GAS2L1, GCC2, GPER1, GRIK4, HCN1, ILK, KIRREL1, KNL1, LAMP1, LRRN1, MAP3K12, MAP4K2, NCOA6, NKX2-5, P2RY6, PDP2, PIGR, PKIA, POLR2D, PRKD1, RAB40B, RGS14, SAMTOR, SCYL2, SLC3A2, SLC7A7, SWAP70, TRA2B, WDR73, ZGLP1, ZNF335

Column: NIHMS1554664-supplement-Sup_DataSet_4.xlsx-GO_MS_AB-Unnamed_211
Genes (39): ABCE1, ADIPOQ, AMIGO3, APP, APPL2, ASCL5, BICD2, CDK5, CETN1, CKAP2, DIAPH3, DOC2A, ESCO2, FAF1, FBXL2, FIP1L1, HAUS2, KCNV1, KIF18B, MAPK7, MFSD2A, MIER1, PELI2, PPP1R3B, PRKN, PTEN, PTH, RORB, RPL10A, RUVBL2, SEMA4C, SLC39A3, SLU7, TCAF2, TMEM79, TRIM8, TRPM1, TYSND1, WDR33

Column: NIHMS1554664-supplement-Sup_DataSet_4.xlsx-GO_MS_AB-Unnamed_212
Genes (39): ABCA1, ACTR2, BDKRB2, CDH8, CDK9, CNOT7, CRCP, EFNA1, GTF2A1L, IGSF10, KATNA1, KIF18B, KMT5A, LRRTM4, MAL, METTL2B, MGST3, MOSMO, PHKG2, PHLDA2, PIK3R1, PLK1, PLRG1, PTPRM, RASEF, RMND5A, RNF139, SPINK1, SPRY2, SPX, SSTR1, SYCE1, TBL1XR1, TRABD2A, TRPM2, UGT1A1, ULK3, VPS36, WDFY3

Column: NIHMS1554664-supplement-Sup_DataSet_4.xlsx-GO_MS_AB-Unnamed_213
Genes (38): ANAPC2, APLNR, BBS4, BGLAP, C2CD2L, CACNG8, CASP3, CEBPA, DSPP, DTX3L, DUSP18, FBP1, GPR183, GTF2A1L, HDAC3, IDH2, ITM2B, KCNA6, KIF11, KIF24, KIT, LAMP1, MAPT, MYLK3, PHOSPHO1, PKIA, PRPF4, RAC1, RCC2, SERINC2, SPOUT1, SS18L1, TAF3, TCF7L2, TOR1AIP1, TRAPPC12, TRMT10B, UCHL1

Column: NIHMS1554664-supplement-Sup_DataSet_4.xlsx-GO_MS_AB-Unnamed_214
Genes (37): ABHD2, ATP1B1, BDNF, CCK, CERS2, CFAP73, CLDN3, CUZD1, DMP1, DUS2, EIF2AK3, EXT1, GRIN2B, HDAC3, HIKESHI, LDLRAP1, LONRF1, MAPT, MFSD8, MOS, MUC1, ODF2, OR2A4, P2RY1, PDPK1, PI16, PPIL1, PPM1E, PRKDC, PRPF18, RAC1, SLC16A4, SLC18A2, SLC22A13, SLC51B, TMEM165, VTI1A

Column: NIHMS1554664-supplement-Sup_DataSet_4.xlsx-GO_MS_AB-Unnamed_215
Genes (37): ABHD17C, ADRA1B, ARL3, BANP, BUB3, C1QTNF12, CD300A, CDK5R1, CDK5RAP2, CHP1, CMTR1, CTDSP2, DDX21, EIF4E, FBN1, GABRA2, GIGYF2, GJA1, GTF2H5, KCNH1, MAPK15, MAPT, MINK1, MITF, MUS81, NF2, NR2F2, PDGFRA, PLA2G4F, PRNP, PTTG1, SEPTIN12, SLC45A3, SLC60A2, TMCO1, VCP, WDR41

Column: NIHMS1554664-supplement-Sup_DataSet_4.xlsx-GO_MS_AB-Unnamed_216
Genes (36): ARV1, BMP3, C15orf62, CDA, CDK1, CEP55, CHP1, CSNK1D, CSPG4, DTL, DYNC2H1, GH2, GRIN1, HEXIM2, HSP90B1, JAKMIP3, JUP, LMTK2, MBD3L4, NPM1, NUMA1, P2RX4, PPP1R2, PTPN2, RNASE7, SH3RF2, SLC38A11, TAF4B, TGS1, TLR3, TMEM163, TNKS, UPF2, VWA2, WWOX, XCL1

Column: NIHMS1554664-supplement-Sup_DataSet_4.xlsx-GO_MS_AB-Unnamed_217
Genes (36): ABRA, BAG3, BCL9L, BMP6, BUB1B, CASQ1, CD36, CEP63, CSH1, DAGLB, GRM1, GTF2F2, HAX1, IFT140, IHO1, JUP, KCNC2, KIF20B, MAPK4, METTL3, NUSAP1, PGP, PINK1, PKIG, PPP2R2D, SAXO2, SLC16A5, SLC19A1, SLITRK1, SLTM, TRIM71, TSC1, UBB, USP7, YWHAB, ZMYND15

Column: NIHMS1554664-supplement-Sup_DataSet_4.xlsx-GO_MS_AB-Unnamed_218
Genes (36): ADIPOR1, AGT, AKAP13, ALKBH3, BRDT, CALM2, CEP131, CEP57, CFAP54, CNTNAP4, CREB3L4, CTDNEP1, ERCC6, EVL, FABP4, HAP1, HNRNPU, HUNK, INSC, KIF23, KNTC1, LEMD3, LEP, LRRK2, MIOS, MUC13, OXTR, PPP1R36, PRKN, PTPN14, RGS14, RNF111, RXRA, SUN5, VPS45, ZNF365

Column: NIHMS1554664-supplement-Sup_DataSet_4.xlsx-GO_MS_AB-Unnamed_219
Genes (36): ABCG1, ANKH, CLN3, CTDNEP1, EGLN1, F2R, FGF5, FSHR, GEMIN6, GPS1, GPX1, HAUS2, HSF1, JSRP1, KIF19, MARS1, MMP1, MTF1, NT5DC1, PARP1, PCBD1, PLK3, PNPT1, POMK, RAB3C, SERPINA12, SIAH1, SIK1, SLC23A1, SMAD4, SPTBN2, STAM, TMEM74, TRPM8, UBE2C, UBXN11

Column: NIHMS1554664-supplement-Sup_DataSet_4.xlsx-GO_MS_AB-Unnamed_220
Genes (35): AKT1, AMIGO1, ARL6IP1, BARD1, BLOC1S3, CD34, CENPS, DMAP1, DUS2, EIF6, FTH1, GMFB, GPR55, IRS2, KIF18B, LBR, MARCHF8, MYO18A, PLA2G1B, PTPN11, PYDC1, RBM4, SEPTIN11, SPRED1, STAC, TAF10, TFF3, TLR4, TOMM7, TPGS1, TRRAP, TUBGCP4, UHMK1, WNT3A, ZFAND2B

Column: NIHMS1554664-supplement-Sup_DataSet_4.xlsx-GO_MS_AB-Unnamed_221
Genes (35): ADGRB1, ATP2A2, BLOC1S2, BORCS5, BSCL2, CAVIN3, CCNE2, CENPE, DMRTC2, EMB, H2AJ, HEPACAM2, HHEX, HNRNPD, IFT172, ISCU, KLF10, LCK, LMTK3, LSS, MYO6, NCOR2, POP5, PPP1CC, PPP1R14D, PRTG, RABEPK, RNF166, RRS1, SLC6A19, SRC, TRPC1, UBXN4, WNT7A, YWHAG

Column: NIHMS1554664-supplement-Sup_DataSet_4.xlsx-GO_MS_AB-Unnamed_222
Genes (36): ACKR2, ACP7, ALK, BRSK2, CACNB4, CALR, CCAR2, CNOT6L, DND1, EDNRB, ERCC4, FABP4, FDPS, GOLGA2, HTT, KIF13A, KIF19, LEF1, LETM1, MYO1C, MYO5A, NACA, PIP4P1, PLK4, POLR2G, PPARA, PPARGC1B, PTPRN2, SLC26A5, SLC26A9, SNCA, SOD1, SPINT1, TMEM201, TRIM54, ZIC1

Column: NIHMS1554664-supplement-Sup_DataSet_4.xlsx-GO_MS_AB-Unnamed_223
Genes (36): ASPH, CAMK2D, CD3D, DNMT3L, EPHB3, F2, FBF1, FBXW5, HPS6, IL13, IREB2, KIF11, KMT2B, KSR2, LEP, LRTM2, MAP3K6, MYH6, MYO18A, NHLRC1, PDZK1, PI4K2A, PLA2G1B, POLR3D, PTH1R, PTP4A2, RANBP2, RIPK1, RMI2, SLC26A2, SNCA, SOCS6, SYCP3, TCF4, TOGARAM1, ZCRB1

Column: NIHMS1554664-supplement-Sup_DataSet_4.xlsx-GO_MS_AB-Unnamed_224
Genes (35): ARID5A, AZIN2, BORCS7, BRCA2, CHMP6, CIB2, CNTN2, CXCL10, DYRK3, FEN1, FGFR4, GRIA1, HCLS1, ING1, LPAR3, MDM4, MMP16, MUC20, MYO1C, MYO6, PDZK1, PGP, PKIA, PSMD4, SCAF11, SERPINB7, SLC30A5, SORL1, SRR, STK40, TACC2, TOPORS, TRH, UNC13B, WTAP

Column: NIHMS1554664-supplement-Sup_DataSet_4.xlsx-GO_MS_AB-Unnamed_225
Genes (35): ANGPT1, ANGPTL4, CCDC69, CDC26, CDC42BPA, CENPE, CNIH2, CXCL11, DNAJC13, DNLZ, EFNA5, EGFR, FGF18, FGF19, FGG, IFT70B, KIF13B, KPNA2, LCMT2, LRRC8E, MAEL, MTOR, NIPSNAP2, NPTN, PLEKHF1, PTP4A3, SCN7A, SEPTIN12, SERPINB8, SLC9A4, SND1, SNRPF, SOCS5, UBR1, WDR5

Column: NIHMS1554664-supplement-Sup_DataSet_4.xlsx-GO_MS_AB-Unnamed_226
Genes (35): A2ML1, ADCY10, AMFR, AP1G1, BRCA2, C1D, CHMP7, CRH, DDX19A, DNM3, DUSP8, DYNC1H1, FCHO2, FGA, GAS6, GK2, HEATR3, HORMAD2, KATNB1, KCNE1, LRRC8C, MMP14, OSR1, PARL, PRKAA2, PTEN, RACK1, SLC30A1, SLC39A5, SLITRK6, SPOUT1, SPPL2A, TK1, VMA22, ZSWIM7

Column: NIHMS1554664-supplement-Sup_DataSet_4.xlsx-GO_MS_AB-Unnamed_227
Genes (34): ANPEP, BNIP2, CLTC, DCAF1, DCTN1, DGKI, FGB, FZD1, HASPIN, HNRNPA1L2, HTT, KCTD5, LRRC8D, MTDH, NPPA, NT5C1B, NUP205, OAZ3, OPA1, OXTR, PHB2, PHF2, PTTG1IP, RNASE6, ROBO2, RPS7, SCARB2, SDHAF3, SERPINB12, SLC31A2, SLC39A4, UBE2J2, VSTM2A, WNT4

Column: NIHMS1554664-supplement-Sup_DataSet_4.xlsx-GO_MS_AB-Unnamed_228
Genes (35): ARHGAP1, BBS4, CAMK2D, CREB3L1, ELFN2, FLRT2, GAREM1, GFI1, HORMAD1, HRH1, IFT70A, IGSF5, INPP5J, METTL15, P2RY6, PRC1, PRKCE, PRKD1, QARS1, RBM26, RNF212, SCARA5, SIAH3, SIGMAR1, SLC25A25, SLC31A1, SMG1, SPIRE2, STARD5, TFDP1, TPRG1L, TTC23L, UBQLN4, VPS33A, VPS39

Column: NIHMS1554664-supplement-Sup_DataSet_4.xlsx-GO_MS_AB-Unnamed_229
Genes (35): AGXT, ARL2, ATG13, ATP6V1G1, CACNA1B, CCL11, DDX19B, GAA, IFT54, IRGM, KATNB1, KCNV2, LRRC15, MAP10, MCMDC2, MUC1, MYH6, NCOA6, NUP210L, PLK2, PMVK, PPP1CC, PRDM15, PSMC2, PTGES, RAMAC, SCG5, SKI, SRC, SRRM4, STING1, SYNJ1, THBS2, UBXN6, VPS37B

Column: NIHMS1554664-supplement-Sup_DataSet_4.xlsx-GO_MS_AB-Unnamed_230
Genes (35): C14orf39, CABP1, CCNF, CHD7, CREB3L4, CYP4F2, DCTN1, DNAH10, DRD1, DUS2, DUSP28, ENPP1, FABP1, FNIP1, GET4, GLMP, GTF2H2, HARS1, KCTD6, KIF2C, MAPT, MINDY3, MYC, NCOR1, NUP62, RAB15, RASGRP1, RNF113B, SFN, SLC22A13, SLC39A12, STC1, SV2A, TRIB1, WDR81

Column: NIHMS1554664-supplement-Sup_DataSet_4.xlsx-GO_MS_AB-Unnamed_231
Genes (35): ABCD2, ANKLE1, ARPC4, ATG16L2, ATP6V0D1, CAMK2G, CCL21, CDK5R1, DNAJB12, DUSP29, DYNLT2B, HYPK, KIF2B, KPNA7, MAP10, MLKL, MOS, MYLK4, MYO1C, NLRP7, NOVA1, NPHP1, NUF2, P2RY6, PML, PODN, RPE, RRS1, RUNX1, SAPCD2, SFMBT2, SLIT1, STARD4, TSEN34, UBXN1

Column: NIHMS1554664-supplement-Sup_DataSet_4.xlsx-GO_MS_AB-Unnamed_232
Genes (34): ARPC1A, CALM3, CLTC, CYP4F12, DHX38, EML6, ENSA, FABP5, GSTO1, HAUS3, KCNG4, KIF13B, MAP3K11, MIEF2, NPAP1, NPR2, PCDHB13, PPP1R14A, PRKDC, PTPRT, RCC2, SCAMP2, SCGB1A1, SH3BP5L, SLC19A1, SLC37A4, SLC5A3, SPAG16, SYVN1, TLN2, TRMT61B, TTBK1, U2AF1, VASN

Column: NIHMS1554664-supplement-Sup_DataSet_4.xlsx-GO_MS_AB-Unnamed_233
Genes (35): ADAR, ANKZF1, ARIH2, ARPIN, BCAS3, BRSK1, CCL19, CHTOP, CNNM2, CSPG4, CYP4A11, EGFR, EXOSC10, FURIN, KCTD19, KIF4B, KPNA4, LMBRD1, MAGI2, MICAL3, MTOR, PAK1, PGAM2, PINX1, POGZ, PPM1E, PTPN1, RCC1, RHBDD1, RMDN3, SKOR2, SLC16A11, SPG7, SPINT2, TXNL4B

Column: NIHMS1554664-supplement-Sup_DataSet_4.xlsx-GO_MS_AB-Unnamed_234
Genes (33): CCDC40, COL4A1, DAG1, DMAP1, EI24, FMN1, GPER1, HAUS5, HCRT, IL6R, JTB, LETM1, LMNA, MCIDAS, MEIOC, MRM3, NF2, NOL3, ODAD3, P2RX2, PLA2G4F, PLCE1, PPTC7, PTPN2, SERPINF2, SH3GL3, SLC16A13, SLC35B4, STT3B, TLK2, TLR6, TMC2, TMF1

Column: NIHMS1554664-supplement-Sup_DataSet_4.xlsx-GO_MS_AB-Unnamed_235
Genes (34): ADORA1, ANXA7, ARL8A, ARPIN-AP3S2, CPSF4, CSNK1D, EIF4A3, GATA2, ITPR1, JPH2, LCMT1, MAPK15, MFF, MUC20, MYH4, MYH6, N4BP2L2, NOS3, OPA1, P2RX2, PCSK9, PDE2A, PINX1, PSKH2, PTH1R, RHOH, RNASEH1, RYBP, SFN, SLC4A5, SLC6A19, SPATA16, STAT5B, TOM1L1

Column: NIHMS1554664-supplement-Sup_DataSet_4.xlsx-GO_MS_AB-Unnamed_236
Genes (33): ADRA2A, AKAP6, ALOX12B, APP, ARPC4-TTLL3, CABS1, CADPS, CAMK2G, CEBPA, CHMP6, DFFB, HEXIM2, IFT54, ITGAV, JUP, LILRB4, MYO15B, OAZ2, PDP1, PLET1, PPP1CB, PSMC2, PSMD6, QARS1, RHOB, SHISA7, SKA2, SLC26A9, SPNS1, STYX, TBCD, U2AF1L4, VPS53

Column: NIHMS1554664-supplement-Sup_DataSet_4.xlsx-GO_MS_AB-Unnamed_237
Genes (33): AFG2A, ALOX15, CEP131, CEP57L1, CEP95, CFAP126, CHP1, CLTC, DCTN1, DNER, EID1, FBP1, GANC, HAP1, HCLS1, ITPR1, LMNTD1, LRRTM4, MAGEL2, NLGN1, NUDT16, PAK1, PLCB1, RALB, RCHY1, SLC40A1, SLCO2A1, SRSF2, SYNPR, TMEM192, TRMT112, WFDC13, ZNF473

Column: NIHMS1554664-supplement-Sup_DataSet_4.xlsx-GO_MS_AB-Unnamed_238
Genes (30): ASGR2, ATM, BRK1, CACNA2D4, CDCA2, CDK10, CLDN4, CLGN, DYNLT2B, GABARAP, GAS1, GCGR, LEP, MAD2L1, MCRS1, METTL14, NXF1, PDCD6IP, PKP4, PRCC, RAP1GDS1, RMC1, RNASE8, SMCR8, STYXL2, TPGS1, UCN, VCP, WFDC12, WNT7B

Column: NIHMS1554664-supplement-Sup_DataSet_4.xlsx-GO_MS_AB-Unnamed_239
Genes (31): AGRN, AK9, ANAPC10, CACNA1C, CCDC183, CENPC, CFAP74, CHEK1, DDIT3, ENDOV, FFAR4, GAA, GBA1, GM2A, GRIK3, KCNE1, KCNS3, KIF18B, LRP5, LRRK2, MAGOH, NPC1, PKIG, PLPP4, PPP1R3G, ROPN1L, SERPINA12, SF3B4, SLCO3A1, TRABD2B, TRPC3

Column: NIHMS1554664-supplement-Sup_DataSet_4.xlsx-GO_MS_AB-Unnamed_240
Genes (31): AGPAT5, AKAP6, AP2A1, APOD, AVPR1A, C3AR1, CCNA2, COL4A3, CXCL9, DEFB114, DHRS3, FANCM, FZD9, GTF2H5, HNRNPLL, INPP5B, MVB12A, NEUROD1, PEX14, PPP1R3E, PTPN2, RNF180, SLC38A9, SLC9B2, SPATA9, TAOK2, TMEM141, TRMT10C, TRMT61B, WNT7B, YOD1

Column: NIHMS1554664-supplement-Sup_DataSet_4.xlsx-GO_MS_AB-Unnamed_241
Genes (30): AKR1C3, AZU1, BSN, COX11, DNAAF4, HMGA2, HMGB1, KCND3, LPL, MAPK15, MATN1, NUP205, NUP35, PLK4, PLPP6, PRPF8, PTH, PTTG1, RPEL1, SFRP2, SH3GL1, SHISA6, SLC22A4, SLC25A22, SLC39A8, SLX4, SNRNP200, STRA8, TAF7, YWHAG

Column: NIHMS1554664-supplement-Sup_DataSet_4.xlsx-GO_MS_AB-Unnamed_242
Genes (29): ADIPOQ, ALPL, CIDEA, DDX23, DQX1, GNAQ, GNB2, GRM2, HOMER1, IFITM3, IGF2, IWS1, KCNJ10, KIF2C, LATS2, LRRK2, NKX1-1, NR6A1, PDGFC, PLCZ1, POM121, PRND, PTPN1, SACM1L, SERPINA9, SHH, SLC22A5, SOCS4, SYCP2

Column: NIHMS1554664-supplement-Sup_DataSet_4.xlsx-GO_MS_AB-Unnamed_243
Genes (30): APP, CSNK1G3, DPP4, DPY19L4, DYNC1H1, DYNLL2, EXO1, GJA1, INS, IPO4, MVD, NOTCH1, PAK2, POLR2D, PPP1CB, PRNP, PRSS12, PRUNE1, RAB37, RASA1, RELN, SERPINA6, SETD2, SLC25A20, SLC39A5, SRC, SYNE3, THOC7, TMUB1, WNT4

Column: NIHMS1554664-supplement-Sup_DataSet_4.xlsx-GO_MS_AB-Unnamed_244
Genes (30): ADIPOQ, ANKRD53, BOD1, DDR2, EIF2AK3, EME2, ERFE, FES, FIP1L1, GPD1, HERC4, HPSE, IL1RAP, ITGA2, LHFPL5, MAP3K5, MGAM, MYH4, NEK7, NF1, PFN4, PPM1N, PUS1, SEC13, SLC30A6, SLN, SNX27, TMBIM6, TMEM67, ZC3H12A

Column: NIHMS1554664-supplement-Sup_DataSet_4.xlsx-GO_MS_AB-Unnamed_245
Genes (29): ANXA2, ATCAY, CD19, CELF1, CST5, CTSK, DDX19B, DYNLT1, GRIK2, LPAR6, MCOLN2, MDP1, METTL14, MYO15B, NPM1, OCLN, PCDHB11, PDGFA, PKDCC, POLR2L, PRKCD, RGPD4, SLC17A8, SLCO4C1, SPAG16, TMCC1, UHMK1, UVRAG, VCP

Column: NIHMS1554664-supplement-Sup_DataSet_4.xlsx-GO_MS_AB-Unnamed_246
Genes (29): CACNA2D1, CAMK4, CAV3, CD320, CDCA5, CFAP206, CST2, DDX10, DYNC1LI1, ELANE, GTF2H2, KCNH1, KPNA5, METTL21C, MX1, MYO5A, NPPC, PNPLA2, PPP3R1, PSMC3, RNF213, SLBP, SLC22A12, SLC35D3, SLC36A4, SPATA25, STXBP5, SYCP1, TMEM9B

Column: NIHMS1554664-supplement-Sup_DataSet_4.xlsx-GO_MS_AB-Unnamed_247
Genes (28): ABCE1, ABTB2, C1QTNF1, CALR, CNBD2, CST1, CYP7A1, DALRD3, DUSP2, GPR65, IHH, IL31RA, LRRC19, MX2, PHLDB2, PPP2R2A, PSAP, RAB13, RNF152, SIPA1L1, SLC26A11, SMC5, SRC, STK32B, STK39, STRA8, THY1, ZMAT2

Column: NIHMS1554664-supplement-Sup_DataSet_4.xlsx-GO_MS_AB-Unnamed_248
Genes (27): AGPAT3, ARL8A, BTRC, CLEC3B, DAND5, DDIT4, DLL1, DNM3, DUSP8, ERN1, JPH3, KCTD13, NCAPG2, NTRK1, PPP1R3E, PRKCA, PRKD1, RANBP3L, RPF2, SERPINB9, SLC24A4, SLC25A18, SLC38A9, SYTL3, TOP1, VIPAS39, WTAP

Column: NIHMS1554664-supplement-Sup_DataSet_4.xlsx-GO_MS_AB-Unnamed_249
Genes (28): BAG5, BIN3, BMPR2, CCR1, F2, GPER1, LRRK1, LUC7L2, MCM3AP, MUC20, NTRK1, PDXP, PML, POU4F2, PRC1, RHOB, RPP25, SLC25A21, SLU7, SNCA, SOCS3, SOCS6, STAT3, STING1, STK39, TOPORS, UBASH3B, ULK1

Column: NIHMS1554664-supplement-Sup_DataSet_4.xlsx-GO_MS_AB-Unnamed_250
Genes (28): ABAT, ARC, ARIH1, BOLL, CDK5, CENPW, CHMP7, CIB1, EXOSC4, GBA1, IRS1, MAP3K3, NOL3, NOL8, NRIP1, PGAM5, PKIA, PLK2, PLPP7, PLXNB1, POLR2K, RPS27A, SHH, SHMT1, TMEM235, TNIK, UBE2G2, WNT3A

Column: NIHMS1554664-supplement-Sup_DataSet_4.xlsx-GO_MS_AB-Unnamed_251
Genes (28): A1CF, ANAPC16, CD2AP, CDK5, DDX4, DYNLT1, F2R, FARSA, FLRT2, GNAT3, INTU, LCMT1, LMNA, NT5C1B-RDH14, OBSCN, PDPK1, PTAFR, RAB11B, SLC24A2, SLC25A10, SOCS5, TERF1, THBD, TMEM108, TRIM72, UBA52, UNC13B, VDAC2

Column: NIHMS1554664-supplement-Sup_DataSet_4.xlsx-GO_MS_AB-Unnamed_252
Genes (27): ABCA13, AFG3L2, C1QTNF5, CDK19, CDYL, EDC3, ERCC6, FASN, FTMT, GP1BA, HAND2, HAUS6, HSP90B1, IPO9, KCNA3, LRRTM3, MAP10, MCPH1, MICU3, OSBPL11, PCYT1A, PDCD11, PHAX, RPS7, SERINC4, SLC18A2, UBE2L3

Column: NIHMS1554664-supplement-Sup_DataSet_4.xlsx-GO_MS_AB-Unnamed_253
Genes (27): BCL2L11, CDKN2A, CMTR2, HAUS6, KASH5, KCNA2, KCNC2, LAMP1, LCK, LCN12, MAP3K7CL, MARCHF1, MCU, NUP62, OPA1, P2RY1, PLK1, PSIP1, QARS1, RANBP3L, SLC26A6, SLC39A6, SOCS1, SPRN, TLR9, TMEM150B, TUT1

Column: NIHMS1554664-supplement-Sup_DataSet_4.xlsx-GO_MS_AB-Unnamed_254
Genes (27): ADCYAP1, ARHGEF15, CACNA1D, CDK1, CDK20, CELF1, EFCAB7, FGD2, IRS2, LRRC15, MAP1A, MERTK, MIEF2, MIF, MYL11, NIPBL, NOTCH1, NTMT1, PRKN, RBM15, SLC8A1, SVOP, SYCE3, SYK, TMEM114, TSEN54, UBL4B

Column: NIHMS1554664-supplement-Sup_DataSet_4.xlsx-GO_MS_AB-Unnamed_255
Genes (27): ADORA2B, AJM1, CABYR, CACNA1A, CACNA2D3, CLVS2, CPSF7, CYP4F2, DCTN1, FBXO22, GBA1, KIF4B, MAPK13, NOL6, NUP35, PRKD1, RAB8B, RANBP17, RPS3, SHH, SLC39A12, SLC51B, SMYD3, TRIB1, TYW2, UBE2V1, ZNRF2

Column: NIHMS1554664-supplement-Sup_DataSet_4.xlsx-GO_MS_AB-Unnamed_256
Genes (27): APBB1, ASZ1, COLQ, CST9, CWC15, DHRS7C, EGFR, EIF5A2, ELOVL6, GAS2, IMPDH2, INCENP, IPO7, KCTD5, MFRP, NEMF, NR2F2, PHKG2, PPP1CC, PTRHD1, RAD21L1, S1PR2, SLC30A2, SLC36A4, SLC51B, SOD1, SUN1

Column: NIHMS1554664-supplement-Sup_DataSet_4.xlsx-GO_MS_AB-Unnamed_257
Genes (26): AQP11, ATG9B, BUB1B, CHMP7, CNEP1R1, CNNM4, DDB1, DDX51, DRD1, DSN1, ILK, INKA1, INSIG1, ODF1, OSR2, PAK1, PFKFB3, PPP1R14B, SAP18, SLC36A3, TERB1, TLR9, TRPM2, TSC1, VSTM5, WDFY3

Column: NIHMS1554664-supplement-Sup_DataSet_4.xlsx-GO_MS_AB-Unnamed_258
Genes (26): APP, AQP1, CABLES2, CENPS-CORT, CPSF2, CTHRC1, DGAT1, DYRK1A, ELFN1, HAS2, KCNG2, KIN, LRGUK, NUP62, PBK, PDE2A, PKD1L1, PRICKLE2, PRKCB, RPS3, RTN4RL1, SLC26A7, SLC36A2, SPNS3, TARS3, WFIKKN2
